Paper: PMC11534809
Source: Rummagene, which extracts columns of genes from supplementary tables. Genes are given as human symbols even where the study used another organism, and not in the table's order.

Column: Table1.docx-0-Nearest_gene_s
Genes (11): ADAMTS7 APOB APOE CELSR2 DOCK6 LDLR LPA MTHFD2L PCSK9 SSC4D ZPR1
